Gene lists read by software from the paper's tables and supplementary files (Rummagene). Names were converted to human gene symbols, whatever the organism studied; row order is not kept.

Genes (11): TLR4, CD44, ALB, PTPRC, TLR2, IL6, TNF, IL2, INS, IL4, IFNG
Column: GHFBB-12-S123.nxml--Name
Caption: As observed in **Table 1**  The common hub nodes between CD and T1DM networks; Descriptions have been downloaded from the STRING database and summarized. D1 and D2 refer to the degree values of the nodes in the CD and T1DM respectivelyTNFIL6IL2INSIL4ALBPTPRCIFNGTLR4CD44TLR2

Paper: PMC7011075
